Paper: PMC5006166 (part 24 of 26)
Source: Rummagene, which extracts columns of genes from supplementary tables. Genes are given as human symbols even where the study used another organism, and not in the table's order.

Column: srep32404-s2.csv--gene_27
Caption: Supplementary Information
Genes (2488): AADAC, ABCA1, ABCA12, ABCA13, ABCA4, ABCA7, ABCB5, ABCC1, ABCC5, ABCC6, ABCC9, ABCF2, ABCG2, ABHD16A, ABHD17C, ABI3BP, ABLIM1, ABLIM3, ABO, ABRAXAS2, ABTB2, ACAD11, ACAN, ACBD6, ACKR1, ACO1, ACOT9, ACOXL, ACSF3, ACSM1, ACSS1, ACTA2, ACTG1, ACTN4, ACVR1, ADA2, ADAM10, ADAM12, ADAM19, ADAM22, ADAM23, ADAM28, ADAM32, ADAMTS12, ADAMTS16, ADAMTS17, ADAMTS18, ADAMTS5, ADAMTS6, ADAMTS9, ADAMTSL1, ADARB2, ADCY10, ADCY3, ADCY8, ADCY9, ADD2, ADGRD1, ADGRF1, ADGRF5, ADGRG6, ADGRL2, ADGRL3, ADPRS, ADRA1A, ADRA1B, ADRA1D, AEBP1, AFAP1, AFF1, AFF3, AFG2B, AGBL1, AGBL3, AGER, AGPAT1, AGTR1, AGTR2, AHCYL2, AHI1, AHRR, AIF1, AIFM2, AIG1, AJAP1, AK5, AK9, AKAP1, AKAP12, AKAP13, AKAP19, AKAP7, AKAP9, AKNA, AKNAD1, AKR1C3, AKR1C8, ALCAM, ALDH1A2, ALDH1L1, ALDH2, ALDH9A1, ALG14, ALG6, ALG8, ALK, ALKBH8, ALMS1, ALOX15, ALPK1, ALPL, AMPH, ANGPT1, ANGPTL4, ANK2, ANKLE1, ANKMY2, ANKRD11, ANKRD12, ANKRD17, ANKRD22, ANKRD44, ANKRD6, ANKS1A, ANKS1B, ANO2, ANO3, ANO4, ANPEP, ANXA11, ANXA4, ANXA5, ANXA6, ANXA9, AOX1, AP1G1, AP1S3, APBB1IP, APCDD1, APEH, APLP2, APOBEC3H, APOBEC4, APOC1, APOLD1, APOM, APPBP2, APTX, ARAP2, ARB2A, ARC, ARG1, ARHGAP10, ARHGAP15, ARHGAP20, ARHGAP24, ARHGAP26, ARHGAP35, ARHGAP42, ARHGEF10, ARHGEF18, ARHGEF28, ARHGEF3, ARID1B, ARID3A, ARID5B, ARL15, ARL8B, ARMC9, ARNT2, ARSG, ARVCF, ASAP1, ASCC2, ASPA, ASPH, ASTN1, ASXL3, ATCAY, ATE1, ATF6, ATF7, ATL1, ATM, ATOH7, ATP10A, ATP10B, ATP11A, ATP13A4, ATP2B4, ATP2C2, ATP6V0A4, ATP6V1B1, ATP6V1C2, ATP8A1, ATP8A2, ATP8B1, ATP9A, ATXN2, ATXN2L, AUH, AUP1, AVEN, AVL9, AXIN1, B3GAT2, BABAM1, BACH1, BACH2, BAG6, BAIAP2, BAIAP2L1, BANK1, BANP, BARX1, BARX2, BAZ1A, BAZ1B, BAZ2B, BBOX1, BBS9, BCAP29, BCAR1, BCAS3, BCHE, BCL11A, BCL11B, BCL2, BCL2L11, BCO2, BCR, BDNF, BEAN1, BEND5, BEND7, BFSP2, BID, BIN1, BLK, BLM, BLMH, BLTP3A, BMAL1, BMAL2, BMP5, BMP6, BMPER, BMPR1A, BNC2, BORCS7, BORCS8, BPIFA1, BPIFA3, BPIFC, BRAP, BRD1, BRD2, BRINP2, BRIP1, BSN, BTBD10, BTN2A1, BTN3A2, BTRC, C12orf42, C12orf56, C12orf75, C14orf132, C14orf39, C17orf78, C1QTNF6, C1QTNF7, C1orf159, C1orf174, C2, C22orf31, C2CD2, C6orf15, C6orf47, C6orf58, C7, C8B, C8orf34, CA10, CAB39L, CABS1, CACNA1A, CACNA1C, CACNA1E, CACNA1I, CACNA2D1, CACNA2D2, CACNA2D3, CACNA2D4, CACNB1, CACNB2, CACNB4, CADM1, CADM3, CADPS, CADPS2, CALCR, CALD1, CALHM4, CALN1, CAMK1G, CAMK2D, CAMK4, CAMKK1, CAMKMT, CAMSAP1, CAMSAP2, CAMTA1, CANX, CAPN14, CAPN2, CAPN7, CAPSL, CAPZB, CARD9, CARMIL1, CASP8, CASP8AP2, CASQ2, CAST, CASZ1, CATSPER3, CAV2, CBX7, CCDC146, CCDC148, CCDC170, CCDC3, CCDC33, CCDC38, CCDC62, CCDC63, CCDC68, CCDC69, CCDC81, CCDC83, CCDC91, CCHCR1, CCM2, CCND1, CCND3, CCNJL, CCNY, CCR2, CCSER1, CCT2, CD160, CD163, CD163L1, CD200, CD226, CD247, CD276, CD2AP, CD3E, CD44, CD53, CD55, CD74, CD80, CDC37, CDC42, CDC42BPA, CDC42BPB, CDC42BPG, CDC42SE1, CDCA7L, CDH10, CDH12, CDH13, CDH15, CDH2, CDH23, CDH26, CDH4, CDH5, CDH6, CDH8, CDH9, CDK10, CDK12, CDK14, CDK5RAP1, CDK5RAP2, CDK8, CDKAL1, CDKN1B, CDKN2A, CDKN2B, CDSN, CDYL, CEACAM20, CELA1, CELF2, CEMIP, CEMIP2, CENPP, CENPQ, CEP112, CEP152, CEP43, CEP57L1, CEP89, CEP95, CES1, CES5A, CETP, CFAP43, CFAP44, CFAP47, CFAP58, CFAP65, CFAP77, CFDP1, CFH, CFHR3, CFTR, CHD6, CHEK2, CHMP4C, CHN1, CHN2, CHRM2, CHRM3, CHRM5, CHRNA1, CHRNA3, CHRNA5, CHRNA6, CHRNG, CHST11, CHST15, CHST3, CHST8, CIITA, CILK1, CILP, CILP2, CISD1, CKM, CLASP2, CLCA1, CLCN6, CLDN10, CLDN14, CLDN2, CLEC12B, CLEC16A, CLEC4M, CLINT1, CLPTM1L, CLSTN2, CLU, CLVS1, CLYBL, CMIP, CMTM7, CMTM8, CMTR1, CNDP2, CNGB3, CNOT1, CNOT2, CNPY3, CNST, CNTN1, CNTN4, CNTN5, CNTN6, CNTNAP2, CNTNAP4, CNTNAP5, CNTRL, COA8, COG3, COG5, COL11A1, COL11A2, COL12A1, COL13A1, COL17A1, COL18A1, COL19A1, COL1A2, COL22A1, COL23A1, COL25A1, COL26A1, COL27A1, COL28A1, COL2A1, COL4A1, COL4A2, COL4A3, COL4A4, COL5A1, COL8A2, COL9A3, COLGALT1, COMMD1, COMMD10, CORIN, CORO7, COX7B2, CPAMD8, CPB1, CPEB4, CPLX2, CPM, CPN2, CPNE4, CPNE7, CPNE9, CPQ, CPS1, CPT1A, CPVL, CR1, CRACR2A, CRADD, CRB1, CREB3L2, CREB5, CRHR1, CRISPLD1, CRMP1, CRP, CRTC1, CRTC3, CRX, CRYAA, CRYL1, CSF1R, CSGALNACT1, CSMD1, CSMD2, CSMD3, CSNK2A1, CSNK2A2, CSRNP3, CSRP1, CST2, CSTA, CT83, CTDSPL, CTIF, CTNNA2, CTNND2, CTSH, CUBN, CUL9, CUX1, CUX2, CWH43, CXADR, CXCL12, CYB5B, CYP27C1, CYP2C19, CYP2C8, CYP4F22, CYP4F8, CYP7B1, CYRIB, CYTH1, DAAM1, DAB1, DAB2, DACH1, DAGLA, DAP, DAPK1, DARS1, DBN1, DBNDD1, DBNL, DCAKD, DCBLD1, DCC, DCDC1, DCDC2, DCHS2, DCLK1, DCLK2, DCLK3, DCP1B, DCST1, DCSTAMP, DCT, DCUN1D5, DDR1, DDRGK1, DDX31, DDX39B, DEF8, DEFB125, DENND10, DENND1B, DENND2A, DENND3, DENND4A, DENND4B, DEPDC5, DERA, DEUP1, DGKB, DGKH, DHODH, DHRS3, DHX16, DIO1, DIP2C, DKK2, DKK3, DLC1, DLG2, DLGAP1, DMD, DMPK, DMRT1, DNAAF10, DNAAF9, DNAH10, DNAH11, DNAH3, DNAH6, DNAH8, DNAH9, DNAJC16, DNAJC24, DNAJC6, DNASE2B, DNER, DNM3, DNMBP, DNMT3B, DNTTIP1, DOCK1, DOCK2, DOCK3, DOCK4, DOCK7, DOCK8, DOCK9, DOK6, DOT1L, DPF3, DPH2, DPP10, DPP8, DPY30, DPYD, DPYSL2, DRAM1, DRC4, DRD2, DRGX, DROSHA, DSCAM, DSCAML1, DSE, DSTYK, DTHD1, DTNB, DTWD2, DTX4, DUS4L, DUSP14, DUSP16, DUXA, DYM, DYNC1I1, DYNC2H1, DYSF, DZANK1, E2F1, E2F3, EBF1, EBF3, EBF4, ECI2, ECM2, EED, EEPD1, EFCAB11, EFCAB14, EFCAB6, EFEMP1, EFHC2, EHMT1, EHMT2, EIF2AK1, EIF2B3, EIF2S1, EIF3A, EIF3F, EIF3K, EIF3L, EIF4G1, ELAVL4, ELF1, ELL, ELMO1, ELP1, EMC8, EML2, EML6, ENAH, ENPEP, EPHX1, EPO, EPSTI1, ERAP2, ERBB3, ERC2, ERCC4, ERCC5, ERG, ERGIC1, ERN2, ERO1A, ERO1B, ERP44, ESPL1, ESR1, ESRRG, ETAA1, ETS1, ETV6, EVA1C, EXOC1, EXOC4, EXOSC2, EXT1, EYA4, EYS, F13A1, F2, FA2H, FAM110B, FAM124B, FAM133A, FAM135B, FAM149A, FAM171A1, FAM184B, FAM234A, FAM3C, FAM78B, FANCA, FARP1, FARS2, FARSA, FAS, FASTKD2, FAT1, FAT3, FAT4, FBLIM1, FBLN1, FBLN2, FBN2, FBXL17, FBXL20, FBXL22, FBXL7, FBXO11, FBXO15, FBXO21, FBXO38, FBXO42, FCER1A, FDFT1, FECH, FEN1, FER, FERRY3, FGD5, FGD6, FGF10, FGF12, FGF13, FGF14, FGF7, FGGY, FHIT, FHOD3, FKBP6, FKTN, FLACC1, FLOT1, FLT1, FMN1, FMN2, FMNL2, FN1, FNBP1L, FNDC3B, FNDC8, FOCAD, FOLR1, FOS, FOXE1, FOXK1, FOXN3, FOXP1, FOXP2, FRA10AC1, FREM1, FREM2, FRMD3, FRMD4A, FRMPD2, FRMPD4, FRY, FSTL4, FUBP3, FUT2, FUT7, FXN, FXYD1, FXYD3, G6PD, GABBR1, GABBR2, GABRB1, GABRB2, GABRB3, GABRG3, GABRP, GABRR2, GADL1, GAL, GALNT13, GALNT14, GALNT17, GALNT18, GALNT5, GALNTL5, GALNTL6, GALP, GAP43, GAREM1, GARIN2, GATA3, GATAD2A, GBE1, GCKR, GDF5, GEMIN7, GET1, GFAP, GFM1, GFOD1, GFRA1, GFRA3, GGT1, GIGYF1, GJB2, GLI2, GLIPR2, GLIS2, GLIS3, GLT1D1, GLT8D1, GLT8D2, GMDS, GNA12, GNA14, GNA15, GNAI1, GNAO1, GNAS, GNG4, GNG7, GNL3, GNPTAB, GOLGA1, GOLGA3, GOLGB1, GOLM1, GP1BA, GPA33, GPALPP1, GPANK1, GPATCH1, GPATCH2, GPC5, GPC6, GPLD1, GPM6A, GPR137C, GPR149, GPR156, GPR158, GPR160, GPR176, GPR183, GPR19, GPR35, GPR37, GPR39, GPR65, GPR88, GPSM3, GRAMD1B, GRB10, GREB1, GREM2, GRIA4, GRID1, GRID2, GRIK1, GRIK2, GRIK4, GRIN2A, GRIN2B, GRIN3A, GRIP1, GRK4, GRK5, GRK6, GRM1, GRM4, GRM5, GRM7, GRM8, GRXCR1, GSAP, GSDMA, GSDME, GSG1, GSTA4, GTF2F1, GTF2H1, GTF2H4, GUCY1A1, GUCY1A2, GYPC, HAL, HAPLN1, HAUS1, HBB, HBG1, HBZ, HCFC2, HDAC4, HDAC5, HDAC7, HDAC9, HECTD4, HECW1, HERC2, HHLA2, HIBADH, HIBCH, HIC2, HIF1AN, HIF3A, HINT3, HIP1, HIRA, HIVEP3, HKDC1, HLA-B, HLA-C, HLA-DOB, HLA-DPA1, HLA-DPB1, HLA-DQA2, HLA-DQB2, HLA-DRA, HLA-DRB1, HLTF, HMCN1, HMCN2, HNF1A, HNF1B, HNF4G, HNRNPAB, HORMAD2, HOXC4, HPSE, HPSE2, HROB, HS3ST3A1, HS6ST3, HSD11B1, HSD17B12, HSDL2, HSF2, HSP90AA1, HSPA14, HSPA1B, HSPA1L, HSPB8, HSPE1-MOB4, HTR1E, HTR4, HTR7, HTT, HUNK, HYCC1, HYKK, IBSP, ICAM1, ICAM3, ICAM5, IDO2, IFIT1B, IFNGR1, IFNL3, IFNLR1, IFRD1, IFT74, IFT80, IGF2BP1, IGF2R, IGLL1, IGSF21, IKZF2, IKZF3, IL10, IL10RB, IL12B, IL12RB2, IL13, IL17F, IL17RA, IL17RD, IL17REL, IL18, IL18R1, IL1RAP, IL21R, IL26, IL27, IL2RA, IL2RB, IL33, IL33R, IL36B, IL38, IL40, IL5RA, IL6R, IL7R, ILDR1, ILF2, ILF3, IMPG2, INAVA, INO80, INPP4B, INPP5A, INPP5B, INSIG2, INSR, INTS11, INTS13, IP6K3, IPCEF1, IPMK, IPO11, IPO8, IQGAP2, IQSEC1, IRAG1, IRAG2, IRAK3, IRAK4, IREB2, IRF5, IRS1, ISG20, ISM1, ITCH, ITFG1, ITGA1, ITGA3, ITGA4, ITGA8, ITGAX, ITGB8, ITIH5, ITPA, ITPK1, ITPKB, ITPR1, ITPR3, ITPRID1, ITPRID2, IZUMO1, JADE2, JAKMIP1, JAKMIP3, JAML, JARID2, JAZF1, JMJD4, JPH1, JPH3, KANK1, KANSL1L, KAT2B, KAZN, KBTBD12, KCNAB1, KCNB1, KCNB2, KCND3, KCNG2, KCNH1, KCNH8, KCNIP1, KCNIP4, KCNJ6, KCNK10, KCNK12, KCNK2, KCNMA1, KCNMB3, KCNN3, KCNQ1, KCNQ3, KCNQ5, KCNT2, KCNU1, KCTD10, KCTD16, KDM1A, KDM3A, KDM4C, KHDRBS2, KIAA0040, KIAA0319L, KIAA1217, KIAA1549L, KIAA1671, KIAA1958, KIF13B, KIF16B, KIF20B, KIF26B, KIF6, KIF7, KIFC3, KIRREL3, KITLG, KIZ, KLF12, KLF5, KLHL22, KLHL32, KLHL33, KMT5C, KRT1, KRT33A, KRT73, KSR2, KYNU, L3MBTL4, LACTB2, LAMA2, LAMA3, LAMB1, LAMC2, LAMC3, LARGE2, LARP6, LARS2, LBX1, LCOR, LCT, LDB2, LDLRAD4, LEF1, LEKR1, LEPROTL1, LGALS13, LGMN, LGR4, LHFPL2, LHFPL3, LHFPL5, LHFPL6, LHX6, LIFR, LILRB4, LIMCH1, LIN28A, LIN7C, LINGO2, LIPC, LLGL1, LMBRD2, LMNTD1, LMTK1, LNX2, LOXHD1, LOXL1, LPAR1, LPIN2, LPP, LRBA, LRIG1, LRMDA, LRP1B, LRP2, LRP5, LRRC18, LRRC2, LRRC20, LRRC31, LRRC34, LRRC4C, LRRC69, LRRC7, LRRIQ4, LRRK2, LRRTM4, LSM11, LSS, LST1, LTA, LTA4H, LTBP1, LTC4S, LTF, LUC7L, LUZP1, LY6G5B, LY6G6C, LY6G6F, LY6K, LYN, LYST, LZTR1, LZTS2, MACF1, MACROD2, MAGI1, MAGI2, MAGI3, MAGOH, MAK, MAML1, MAML2, MAMLD1, MAN1C1, MAN2B2, MAOA, MAP2K5, MAP3K19, MAP3K5, MAP3K7, MAP3K7CL, MAP3K8, MAP4K4, MAPK10, MAPK4, MAPKAP1, MAPT, MARK3, MARK4, MAST4, MATN2, MBP, MC1R, MCC, MCCC2, MCF2L, MCHR2, MCM3AP, MCM5, MCPH1, MCTP2, MDGA2, ME2, MECOM, MED13, MED24, MED27, MEF2C, MEF2D, MEGF11, MEGF9, MEOX2, METTL24, METTL2A, MEX3C, MFHAS1, MFN2, MGAT4C, MGAT5, MGST2, MGST3, MIA3, MICAL2, MICAL3, MICB, MIIP, MINDY4, MIS18BP1, MITF, MKKS, MKX, MLLT10, MLLT3, MLX, MMAB, MME, MMP17, MMP2, MMP20, MMP25, MMP26, MMS22L, MN1, MNAT1, MOB3B, MOB4, MOGAT1, MORC1, MPP4, MPP7, MPRIP, MRAS, MRPL37, MRPL4, MRPL43, MRPL47, MRRF, MS4A6A, MSH2, MSH3, MSH5, MSI2, MSRA, MSRB3, MST1, MTAP, MTCL1, MTDH, MTHFS, MTMR3, MTURN, MTUS1, MTUS2, MTX1, MUC16, MUC21, MUC22, MUCL3, MUSK, MVB12B, MVK, MX2, MXI1, MXRA7, MYB, MYEF2, MYH14, MYH6, MYH7B, MYH9, MYL2, MYLK, MYLK4, MYNN, MYO15A, MYO16, MYO19, MYO1D, MYO3B, MYO5A, MYO5B, MYOM2, MYPN, MYRIP, MYT1, NAA60, NAALADL2, NACA2, NACC2, NALCN, NALF1, NAP1L4, NAT8, NAV2, NAV3, NBAS, NCAM1, NCAM2, NCAPH2, NCK2, NCKAP5, NCOA1, NCOA6, NCOA7, NCOR2, NCR3, NDC80, NDFIP1, NDP, NDST1, NDST4, NDUFB10, NDUFB6, NDUFB9, NDUFS4, NEDD4, NEDD4L, NEDD9, NEGR1, NELFE, NELL1, NELL2, NETO1, NF1, NFASC, NFIC, NFKB1, NFKBIL1, NFRKB, NHS, NIBAN1, NID1, NIN, NIPAL4, NIPBL, NKAIN2, NKX2-3, NKX2-6, NLGN4X, NLRC4, NLRC5, NLRP1, NLRP11, NLRP13, NLRP4, NLRP9, NME8, NMNAT2, NOC3L, NOD2, NOL4, NOS1, NOTCH4, NOX4, NPAS2, NPAS3, NPLOC4, NPRL3, NPSR1, NR3C2, NR5A2, NRG1, NRG3, NRG4, NRIP1, NRP1, NRP2, NRXN2, NSD1, NSF, NSRP1, NT5DC1, NTM, NTMT1, NTN1, NTNG1, NTNG2, NTRK2, NTRK3, NUDCD1, NUDT17, NUFIP1, NUGGC, NUP205, NUP210, NUP35, NUP37, NUP58, NUP62, NVL, NWD2, NXPE1, NXPE4, NXPH1, OAS3, OBP2A, OCA2, OLA1, OLFM3, OLFML2B, ONECUT3, OPCML, OPRM1, OPTN, OR10J1, OR12D3, OR2L13, OR4A15, OR51B2, OR51B5, OR51B6, OR51E2, OR51F1, OR51I1, OR52I2, OR8A1, OR9Q1, OSBP2, OSBPL1A, OSBPL2, OSBPL5, OSBPL8, OSGIN1, OSMR, OSTM1, OTOG, OTOGL, OTUD3, OTUD7A, OXR1, P2RX7, P2RY12, P2RY2, PAAF1, PACRG, PAG1, PALD1, PALM2AKAP2, PALS1, PANK1, PANX1, PAPPA, PAPSS1, PARD3, PARD3B, PARP1, PARVA, PATJ, PAX8, PAX9, PBX1, PBX2, PC, PCCA, PCDH11X, PCDH15, PCDH7, PCIF1, PCM1, PCMTD1, PCNT, PCSK2, PCSK5, PCSK6, PDE10A, PDE1C, PDE3A, PDE4A, PDE4B, PDE4D, PDE6C, PDE6D, PDE7B, PDE8A, PDGFD, PDGFRL, PDILT, PDSS1, PDXDC1, PDZRN3, PDZRN4, PEBP4, PELI2, PEX14, PEX5L, PGBD1, PGLYRP3, PGR, PHACTR1, PHACTR2, PHACTR3, PHEX, PHF2, PHF20, PHRF1, PIAS2, PIEZO2, PIGN, PIGQ, PIGU, PIK3AP1, PIK3CB, PIK3CG, PIK3IP1, PIP5K1B, PITPNC1, PITRM1, PIWIL4, PKD2L1, PKHD1, PKNOX2, PLA2G3, PLA2G4A, PLA2G4C, PLA2G4F, PLA2G6, PLAGL1, PLCB1, PLCE1, PLCG2, PLCL1, PLCXD3, PLD5, PLEKHA6, PLEKHA7, PLEKHD1, PLEKHG1, PLEKHM1, PLEKHM3, PLK3, PLOD1, PLPP3, PLPPR1, PLS1, PLS3, PLXDC2, PLXNA2, PLXNA4, PNKD, PNO1, PNPLA3, PNPLA6, POC1B, PODN, PODXL, POLQ, POLR1D, POLR1H, POLR3C, POP4, POPDC1, POU2AF1, POU2F1, POU2F3, POU5F1, PPA2, PPAN, PPARA, PPARD, PPARGC1A, PPAT, PPFIBP1, PPFIBP2, PPHLN1, PPIH, PPM1H, PPP1R12B, PPP1R18, PPP2R1B, PPP2R2B, PPP2R2C, PPP4R3A, PPP6R3, PPT2, PRB2, PRCP, PRDM10, PRDM11, PRDM14, PRDM15, PRDM16, PRDM7, PREX1, PREX2, PRICKLE1, PRICKLE2, PRIM2, PRKAA1, PRKAR2B, PRKCA, PRKCB, PRKCE, PRKCH, PRKCQ, PRKN, PRL, PRMT1, PRMT7, PRMT8, PRNP, PROM1, PRPF18, PRR5, PRR5L, PRRC2A, PRUNE1, PSAT1, PSCA, PSMA4, PSMB4, PSMD3, PSORS1C1, PSORS1C2, PTBP3, PTCHD1, PTGER3, PTGES, PTGFR, PTGIR, PTGS2, PTHLH, PTPA, PTPDC1, PTPN14, PTPN21, PTPN9, PTPRD, PTPRG, PTPRJ, PTPRK, PTPRM, PTPRN2, PTPRR, PTPRS, PTPRT, PUM1, PUS10, PVALEF, PXDNL, PXMP4, PYGL, PYROXD2, QSER1, R3HDM1, RAB10, RAB14, RAB20, RAB3C, RAB40C, RAB5A, RAB6B, RABGAP1L, RAC2, RAD1, RAD21, RAD51B, RAI14, RALY, RAMP1, RANBP1, RANBP17, RANBP3L, RAP1GAP2, RAPGEF1, RARB, RARRES1, RARS1, RASAL2, RASGRF1, RASGRP3, RASL10B, RASSF5, RAVER1, RBFOX1, RBFOX2, RBL2, RBM26, RBMS3, RBP1, RCAN2, RCL1, RCVRN, RDH5, RECQL, RELA, RELCH, RELN, REPS2, RERG, RFC2, RFTN1, RFX2, RFX3, RGMA, RGS12, RGS14, RGS5, RGS6, RGS7, RHD, RHOG, RHPN2, RIC8B, RIIAD1, RIMBP2, RIMS1, RING1, RIPK4, RIT1, RIT2, RMDN2, RNF144B, RNF149, RNF150, RNF181, RNF182, RNF212, RNF220, RNF39, RNF43, RNF5, RNF7, RNGTT, RNLS, ROBO2, ROPN1, ROR1, ROR2, RORA, RORB, RORC, RPA3, RPE65, RPRD2, RPS11, RPS6KA2, RPS6KA5, RPTOR, RRBP1, RRM1, RSBN1, RSPH1, RSPH14, RSPO2, RSRP1, RSU1, RTEL1, RTF2, RTP3, RUBCN, RUNDC3B, RUNX1, RUNX1T1, RUNX2, RWDD1, RXFP2, RXRB, RYR2, RYR3, S1PR2, SAFB2, SAMD14, SAMD4A, SAMD9, SAMD9L, SAMM50, SAR1A, SARNP, SASH1, SATB1, SATB2, SAXO1, SBF1, SBF2, SCAI, SCAND3, SCAPER, SCCPDH, SCD5, SCFD2, SCG3, SCGB1A1, SCHIP1, SCIN, SCLT1, SCML4, SCN1A, SCN2B, SCN3A, SCN7A, SCN8A, SCNN1B, SCTR, SCUBE1, SDC2, SDF2L1, SDK1, SDK2, SEC13, SEC14L5, SEC23A, SECTM1, SELENOW, SEMA3A, SEMA3C, SEMA3E, SEMA4G, SEMA5A, SEMA6B, SEMA7A, SENP6, SERAC1, SERGEF, SERINC5, SERPINA1, SERPINB5, SERPINE2, SERPINE3, SETBP1, SEZ6, SEZ6L, SEZ6L2, SFMBT1, SFRP1, SFSWAP, SFTA2, SFTPD, SGCD, SGCG, SGCZ, SGIP1, SGK1, SGMS1, SGPL1, SGSH, SGSM1, SH3BP5, SH3GL2, SH3RF1, SH3TC1, SHANK2, SHISA6, SHISA9, SHKBP1, SHQ1, SHROOM3, SIAH3, SIGIRR, SIM1, SIPA1L1, SIPA1L3, SIRPA, SIRT4, SIX6, SKAP1, SKIC2, SKIL, SLC10A7, SLC12A8, SLC12A9, SLC13A1, SLC13A3, SLC14A1, SLC14A2, SLC15A1, SLC15A4, SLC17A3, SLC17A5, SLC17A8, SLC19A3, SLC1A2, SLC1A3, SLC22A1, SLC22A12, SLC22A2, SLC22A3, SLC24A2, SLC24A3, SLC24A5, SLC25A37, SLC25A43, SLC26A3, SLC26A5, SLC26A9, SLC28A1, SLC28A3, SLC29A3, SLC2A13, SLC2A9, SLC30A6, SLC30A8, SLC34A1, SLC35F1, SLC35F3, SLC35F4, SLC36A4, SLC38A7, SLC39A1, SLC39A10, SLC39A11, SLC39A8, SLC44A4, SLC45A2, SLC47A1, SLC4A4, SLC4A5, SLC5A11, SLC5A12, SLC67A1, SLC6A13, SLC6A17, SLC6A19, SLC6A20, SLC6A3, SLC6A5, SLC7A8, SLC7A9, SLC8A1, SLC8A3, SLC9A1, SLC9A4, SLC9A9, SLF2, SLIT1, SLIT2, SLIT3, SLX4, SMAD3, SMAD7, SMAP2, SMARCA2, SMARCA4, SMC6, SMG6, SMOC1, SMOC2, SMTN, SMU1, SMYD2, SNAP47, SNCA, SND1, SNRNP48, SNRPC, SNRPD3, SNTA1, SNTB1, SNTG1, SNX13, SNX24, SNX27, SNX29, SNX6, SNX9, SOAT1, SOD2, SORBS1, SORBS2, SORCS1, SORCS3, SORL1, SOX17, SOX5, SOX6, SP1, SP100, SPAG16, SPARCL1, SPAST, SPATA2L, SPATA31E1, SPATA33, SPATA6L, SPATS2L, SPEN, SPHKAP, SPIDR, SPINK8, SPINT1, SPOCK3, SPON1, SPRED3, SPSB1, SPSB4, SPTA1, SPTBN1, SPTBN4, SPTBN5, SQOR, SRBD1, SRCIN1, SRFBP1, SRGAP1, SRP72, SRPK1, SRRM4, ST18, ST6GALNAC3, ST8SIA2, ST8SIA6, STAMBPL1, STARD13, STARD3NL, STAT3, STAT5B, STIM1, STIMATE-MUSTN1, STK10, STK11, STK24, STK3, STK32B, STK32C, STK36, STK38L, STK39, STK4, STK40, STMN2, STON2, STOX1, STOX2, STPG2, STRN3, STXBP4, STXBP5, SUGCT, SULF2, SULT1B1, SULT2B1, SULT4A1, SUMF2, SUN5, SURF4, SUSD4, SUV39H2, SV2C, SVEP1, SVIL, SWAP70, SYCE3, SYCP1, SYK, SYNDIG1, SYNE1, SYNJ2, SYNJ2BP, SYNPO, SYT1, SYT14, SYT17, SYT9, TAB2, TACC1, TACC2, TACC3, TAF15, TAF3, TAF4, TAFA1, TAFA2, TANC1, TAP1, TBC1D1, TBC1D21, TBC1D22A, TBC1D26, TBC1D2B, TBC1D31, TBC1D5, TBC1D9, TBCA, TBCEL, TBCK, TBX10, TBX2, TBX21, TBXAS1, TCERG1, TCF3, TCF7L1, TCF7L2, TCP11, TDO2, TECPR1, TECRL, TECTB, TENM1, TENM2, TENM4, TERT, TESK2, TESMIN, TESPA1, TET2, TEX12, TEX36, TFAP2B, TFAP2D, TFB1M, TFDP2, TFF1, TFR2, TFRC, TGFB2, TGFBR2, TGFBR3, THADA, THBD, THPO, THRB, THSD4, THSD7B, TIAM1, TIAM2, TIMELESS, TIMM21, TIMM23, TIMP2, TIMP3, TIPARP, TIRAP, TJAP1, TJP2, TLL1, TLN2, TLR10, TM7SF2, TM7SF3, TM9SF4, TMC1, TMC2, TMCO1, TMEM108, TMEM132B, TMEM132C, TMEM132D, TMEM183A, TMEM201, TMEM213, TMEM233, TMEM248, TMEM254, TMEM258, TMEM263, TMEM39A, TMEM51, TMEM79, TMEM87A, TMOD1, TMPO, TMPRSS15, TMPRSS4, TMPRSS6, TMTC2, TNFAIP3, TNFRSF11A, TNFRSF11B, TNFRSF13B, TNFRSF19, TNFSF11, TNIK, TNIP1, TNKS, TNNT2, TNNT3, TNPO3, TNR, TNRC6B, TNS1, TNXB, TOMM40, TOP3B, TOX2, TP63, TP73, TPM4, TPPP, TPTE2, TRAM2, TRAPPC11, TRAPPC3, TRAPPC9, TRDMT1, TRDN, TREM1, TRIM10, TRIM15, TRIM31, TRIM33, TRIM39, TRIM41, TRIM46, TRIM9, TRMT2A, TRMT9B, TRPM3, TRPM8, TRPS1, TRRAP, TSBP1, TSHR, TSHZ2, TSLIG3B, TSPAN11, TSPAN14, TSPAN15, TSPAN9, TSPEAR, TSPYL5, TSSK6, TTC3, TTC7A, TTC7B, TTL, TTLL11, TTLL6, TUBD1, TUBGCP3, TUSC3, TXNRD2, TYK2, TYMP, TYRO3, UBA6, UBASH3B, UBE2D2, UBE2J1, UBE2L3, UBE2Q2, UBE2V1, UBE3C, UBE4B, UBLCP1, UBQLNL, UBR7, UBXN11, UBXN4, UCK2, UFSP1, UGGT2, UGT1A10, UGT3A2, UHRF1, ULK4, UMOD, UMODL1, UNC13C, UNC5C, UNCX, UPB1, UPK1B, UQCC1, UQCC2, URI1, UROC1, USF3, USH2A, USP22, USP3, USP40, USP43, USP47, USP8, UST, UTP25, UTRN, UTS2B, VANGL1, VARS2, VASH2, VAT1L, VAV1, VAV2, VAV3, VEZT, VIT, VLDLR, VMP1, VOPP1, VPS37A, VRK1, VRK3, VSIG2, VSTM1, VSTM2A, VSTM4, VWA3B, VWA7, VWA8, WAPL, WASL, WDFY4, WDPCP, WDR12, WDR20, WDR25, WDR33, WDR37, WDR72, WDR82, WIPF1, WIPF2, WIPF3, WLS, WNK2, WNT16, WNT3, WNT3A, WNT4, WRN, WWC1, WWOX, WWP2, WWTR1, XKR4, XKR6, XKR9, XPO7, XRN1, XYLT1, YBX3, YDJC, YEATS2, YES1, YJEFN3, ZBP1, ZBTB11, ZBTB20, ZBTB38, ZBTB46, ZBTB7C, ZC3H3, ZC3HAV1, ZDHHC17, ZDHHC19, ZDHHC2, ZDHHC6, ZFAT, ZFHX3, ZFP90, ZFP91, ZFPM2, ZFYVE28, ZGPAT, ZHX2, ZKSCAN3, ZMAT4, ZMIZ1, ZMYND11, ZNF112, ZNF165, ZNF207, ZNF229, ZNF276, ZNF282, ZNF300, ZNF311, ZNF318, ZNF365, ZNF366, ZNF385B, ZNF385D, ZNF395, ZNF407, ZNF415, ZNF423, ZNF468, ZNF488, ZNF516, ZNF521, ZNF555, ZNF607, ZNF608, ZNF697, ZNF71, ZNF789, ZNF804B, ZNF81, ZNF827, ZNF83, ZNF831, ZNF844, ZRANB3, ZSCAN12, ZSWIM3, ZWINT
